Paper: PMC2955048
Gene lists read by software from the paper's tables and supplementary files (Rummagene). Names were converted to human gene symbols, whatever the organism studied; row order is not kept.

Column: 1471-2105-11-465.nxml--Gene
Caption: a study to examine the effects of insulin on gene expression in healthy humans [**2**]  EDR calculationGOS2DDX5IGL@PMP22TropomyosinPDE4BLTB4R
Genes (5): DDX5, IGL, LTB4R, PDE4B, PMP22
